Gene lists read by software from the paper's tables and supplementary files (Rummagene). Names were converted to human gene symbols, whatever the organism studied; row order is not kept.

Genes (5): FGF1 FGF18 FGF2 FGF5 FGFR4
Column: MOL2-12-58-s002.docx-6-Target
Caption: from, their standard growth medium as well as their source are listed in Table **S1**  Table S1. List of used cell lines, the histological MPM subtype they were derived from, standard growth media and sources. Table S2. List of mimics and siRNA, their sequences/IDs and sources. Table S3. List of cytokines and drugs, their targets and sources. Table S4. Transfection schemes for different assay formats. Table S5. List of primers and probes used in TaqMan‐based reverse transcription and qPCR. Table S6. Primers and their sequences used for SYBR green‐based qPCR. Table S7. Primers and their sequences used for Luciferase reporter assays. Table S8. Fold change, standard deviation and P‐values for microRNAs of individual cell lines after treatment with FGF2  Click here for additional data file

Paper: PMC5748487
